Paper: PMC12130210
Gene lists read by software from the paper's tables and supplementary files (Rummagene). Names were converted to human gene symbols, whatever the organism studied; row order is not kept.

Column: 41467_2025_60464_MOESM4_ESM.xlsx-Fig_3h-Unnamed_2; 41467_2025_60464_MOESM4_ESM.xlsx-Supp_Fig_2c-Unnamed_2
Genes (8): ATP5PF F10 F2 F3 F5 F7 F8 F9
